Paper: PMC9804010
Source: Rummagene, which extracts columns of genes from supplementary tables. Genes are given as human symbols even where the study used another organism, and not in the table's order.

Column: mmc3.xls-Table_S2-Unnamed_0
Caption: for 20 s (30 cycles); 72°C for 5 min. PCR primers are shown in **Table S2**  Table S2. Primers used in this study
Genes (16): UBE3A DYRK1A GRIN2B PCSK9 CUL3 EMX1 FANCF APOC3 SCN9A VEGFA ZSCAN2 PPP1R12C MECP2 SHANK3 RUNX1 SLC30A8
